Paper: PMC8957104
Gene lists read by software from the paper's tables and supplementary files (Rummagene). Names were converted to human gene symbols, whatever the organism studied; row order is not kept.

Column: Data_Sheet_1.DOCX-4-Table_S5_Meta-analysis_results_of_differential_gene_expression_analysis_of_the_genes_in_the_significant_admixture_mapping_region_plus_1_Mb_on_each_side
Caption: according to the Third International Consensus Definitions for Sepsis (1) (see Supplementary Methods in **Supplementary Material**)  Click here for additional data file
Genes (52): DEFB107A DEFB1 ERI1 DEFB135 ANGPT2 RP1L1 ZNF705D DEFB103B FDFT1 NEIL2 DEFB105A DEFA6 DEFA1 DEFA4 MFHAS1 GATA4 AGPAT5 DEFA1B SLC35G5 CTSB MTMR9 FAM167A DEFB106B PRSS55 PPP1R3B FAM86B1 MSRA DEFA3 XKR6 CLDN23 SOX7 DEFB107B SPAG11A DEFB136 DEFB105B USP17L2 DEFB106A C8orf74 BLK DEFA5 PINX1 XKR5 DEFB4A SPAG11B DEFB103A DEFB104A PRR23D1 DEFB104B TNKS MCPH1 ZNF705B ZNF705G
